Paper: PMC2899859
Source: Rummagene, which extracts columns of genes from supplementary tables. Genes are given as human symbols even where the study used another organism, and not in the table's order.

Column: v1.xml-Table_1-Symbol
Genes (35): CD24 CDC50B CDH1 CDH11 CDH3 CDH4 CLDN7 CRB3 CXADR DMKN DSC2 DSP EPCAM EPPK1 F11R GJB2 GJB3 MAL2 MARVELD2 MPZL2 MUC1 OCLN PATJ PCDH7 PKP3 PMEPA1 PPL SCEL SFN SH3YL1 SHROOM3 SYTL1 TACSTD2 TSPAN1 TSPAN15
